Source: Rummagene, which extracts columns of genes from supplementary tables. Genes are given as human symbols even where the study used another organism, and not in the table's order.

Genes (8): CXCL1, CCL20, CCL2, CXCL12, CCL22, CXCL8, CCL3, CCL5
Column: v1.xml-Table_1-Chemokine

Genes (6): CCR4, CXCR4, CCR2, CCR6, CCR5, CXCR2
Column: v1.xml-Table_1-Receptor

Paper: PMC13672773
